Paper: PMC12629987
Gene lists read by software from the paper's tables and supplementary files (Rummagene). Names were converted to human gene symbols, whatever the organism studied; row order is not kept.

Column: 41586_2025_9541_MOESM19_ESM.xlsx-Sheet1-Extended_Data_Figure_9
Genes (14): RRM2 CDKN1A CDKN2A CCNA2 TYMS DHFR CDC20 RRM1 CDC25C MKI67 HMGB1 CDC7 LMNB1 CCNB1
